Paper: PMC6543669
Gene lists read by software from the paper's tables and supplementary files (Rummagene). Names were converted to human gene symbols, whatever the organism studied; row order is not kept.

Column: 12935_2019_866_MOESM4_ESM.xls-Sheet1-Table_S4_RNAs_correlated_with_overall_survival_in_the_ceRNA_network
Caption: these mRNAs were regulated by lncRNA H19 (Fig. 5). Kaplan–Meier curve analysis showed that 2**4**  Additional file 4. RNAs correlated with overall survival in the ceRNA network
Genes (38): SOX12, DIO2, DPYSL3, SOBP, TTYH3, PRICKLE1, WWTR1, RIMS3, NRG1, TMPRSS3, STX1A, PLEK, VAMP2, DSN1, BUB1, EPHB4, NCAM1, TSPAN18, NCAPD3, ABCB6, CHPF, WNT5A, CPEB2, RBM28, SNCG, AKT3, ANKRD6, GNAL, HOMER1, UST, GGCT, SRPX, DAPK1, TNS1, SCARA3, OSBPL1A, AGAP3, CD48

Column: 12935_2019_866_MOESM2_ESM.xls-Sheet1-Unnamed_1
Caption: integrated lncRNA/pseudogene–miRNA–mRNA ceRNA network was established, consisting of 176 nodes and 433 interactions (Fig. **2**)  Additional file 2. The miRNAs and their target mRNAs in the ceRNA network
Genes (19): SLC7A5, NCAM1, SLC6A6, ANKRD13B, PITX2, DSN1, CDC14A, NRG1, HELLS, PDK4, RASSF8, RBM28, LRP11, TARBP1, BNC2, CHPF, TOMM34, SOX12, ARHGAP39
